Gene lists read by software from the paper's tables and supplementary files (Rummagene). Names were converted to human gene symbols, whatever the organism studied; row order is not kept.

Genes (16): ACTB CPA4 DDIT4 EGFR EPHA5 GAPDH MMP1 MMP2 NANOG POU5F1 PRKN SNAI1 SNAI2 SOX2 TWIST1 YBX1
Column: MOL2-18-815-s001.pdf-0-Gene_name

Paper: PMC10994239
